Paper: PMC11980646
Source: Rummagene, which extracts columns of genes from supplementary tables. Genes are given as human symbols even where the study used another organism, and not in the table's order.

Column: v1.xml-Table_3-Unnamed_0
Genes (7): ASB2 CTBP2 FABP4 H2BC8 MCF2L NDRG2 PPL
